Paper: PMC4404105
Gene lists read by software from the paper's tables and supplementary files (Rummagene). Names were converted to human gene symbols, whatever the organism studied; row order is not kept.

Column: 12885_2015_Article_1311.nxml--Case_No
Caption: were selected from the registry of the Institute of Pathology, University Hospital Erlangen (Table **2**)  Nine fresh-frozen GISTs before therapy with known status of primary KIT mutationF1F2F3F4F5F6F7F8F9
Genes (7): ATP5PF, F2, F3, F5, F7, F8, F9
